Paper: PMC13809655
Gene lists read by software from the paper's tables and supplementary files (Rummagene). Names were converted to human gene symbols, whatever the organism studied; row order is not kept.

Column: 41526_2026_647_MOESM1_ESM.docx-0-Gene_symbol
Genes (5): CA2, CDKN1A, KCNMA1, MYO18B, TBC1D3

Column: 41526_2026_647_MOESM1_ESM.docx-1-Gene_Symbol
Genes (52): APAF1, BAX, BBC3, BCL2L1, CCNB1, CCNB2, CCNB3, CCNG1, CD82, CDK1, CDK4, CDK6, CDKN1A, CDKN1B, CDKN2A, DDB2, FAS, GADD45A, GADD45B, GADD45G, GDF15, GTSE1, IGF1, IGFBP3, IGFBP7, ISCU, MDM2, MDM4, NINJ1, NR4A3, PCNA, PLK2, PLK3, PMAIP1, POLH, RPS27L, RRM2B, SERPINE1, SESN1, SESN2, SFN, STEAP3, SULF2, THBS1, TIGAR, TNFRSF10B, TP53, TP53I3, TP53INP1, TP73, TRIAP1, ZMAT3
